Source: Rummagene, which extracts columns of genes from supplementary tables. Genes are given as human symbols even where the study used another organism, and not in the table's order.

Genes (12): ABCB6, RUNX2, ANG, BID, NDUFAB1, ITPR1, MATN1, ATM, CYBB, KLB, RNF112, TNK2
Column: pgen.1011119.s008.xlsx-Feuil1-Standardized_name; pgen.1011119.s009.xlsx-Feuil1-Strain1; pgen.1011119.s012.xlsx-Feuil1-Parent

Genes (11): BID, RUNX2, TNK2, MATN1, CYBB, ITPR1, ATM, KLB, ANG, RNF112, NDUFAB1
Column: pgen.1011119.s009.xlsx-Feuil1-Strain2

Paper: PMC10826966
